Paper: PMC10776601 (part 32 of 47)
Source: Rummagene, which extracts columns of genes from supplementary tables. Genes are given as human symbols even where the study used another organism, and not in the table's order.

Column: 41598_2024_51427_MOESM2_ESM.xlsx-12_shMfn1_DMSO_Jensen_Enrichr-Unnamed_296
Caption: DMSO and shMfn1 TMZ cells, respectively, detected in three replicates per condition (Supplementary Dataset **S1**)  Supplementary Dataset S1
Genes (13): ALDOA, ANP32B, CD44, CTSB, GAPDH, HNRNPAB, LAMB2, MAPK1, PAICS, PCBP1, RPS20, SLC3A2, TXN

Column: 41598_2024_51427_MOESM2_ESM.xlsx-12_shMfn1_DMSO_Jensen_Enrichr-Unnamed_297
Caption: DMSO and shMfn1 TMZ cells, respectively, detected in three replicates per condition (Supplementary Dataset **S1**)  Supplementary Dataset S1
Genes (13): ANP32B, BUB3, CAP1, ECM1, MCM2, MFGE8, NEU1, RPS26, SGTA, SNX3, SOD1, SRM, STX12

Column: 41598_2024_51427_MOESM2_ESM.xlsx-12_shMfn1_DMSO_Jensen_Enrichr-Unnamed_298
Caption: DMSO and shMfn1 TMZ cells, respectively, detected in three replicates per condition (Supplementary Dataset **S1**)  Supplementary Dataset S1
Genes (13): CCT3, CCT6A, CLIC4, ECM1, HNRNPA1, HSPD1, LAMB1, MAPRE1, MARCKS, OTUB1, PCBP1, PCBP2, PCNA

Column: 41598_2024_51427_MOESM2_ESM.xlsx-12_shMfn1_DMSO_Jensen_Enrichr-Unnamed_299
Caption: DMSO and shMfn1 TMZ cells, respectively, detected in three replicates per condition (Supplementary Dataset **S1**)  Supplementary Dataset S1
Genes (13): AHCY, ASL, CCT2, CD44, CLIC4, EIF3L, GANAB, HNRNPA3, HNRNPAB, NEU1, PTPRS, RAB1A, RPS25

Column: 41598_2024_51427_MOESM2_ESM.xlsx-12_shMfn1_DMSO_Jensen_Enrichr-Unnamed_300
Caption: DMSO and shMfn1 TMZ cells, respectively, detected in three replicates per condition (Supplementary Dataset **S1**)  Supplementary Dataset S1
Genes (13): APOE, CDV3, CRIP2, GDI2, GLOD4, PCBP2, PDXK, PPIL1, PTPRS, PUF60, RPS28, STX12, TPD52L2

Column: 41598_2024_51427_MOESM2_ESM.xlsx-12_shMfn1_DMSO_Jensen_Enrichr-Unnamed_301
Caption: DMSO and shMfn1 TMZ cells, respectively, detected in three replicates per condition (Supplementary Dataset **S1**)  Supplementary Dataset S1
Genes (13): ASL, CANT1, CST6, CTSZ, DNAJA2, GDI2, H4C1, MANBA, MAP4, PCNA, RBBP4, RRM1, SOD1

Column: 41598_2024_51427_MOESM2_ESM.xlsx-12_shMfn1_DMSO_Jensen_Enrichr-Unnamed_302
Caption: DMSO and shMfn1 TMZ cells, respectively, detected in three replicates per condition (Supplementary Dataset **S1**)  Supplementary Dataset S1
Genes (13): AHCY, APOE, ARSB, CST3, CTSZ, DBNL, MARCKS, MAT2A, OLA1, P4HB, RRM2, TF, WBP2

Column: 41598_2024_51427_MOESM2_ESM.xlsx-12_shMfn1_DMSO_Jensen_Enrichr-Unnamed_303
Caption: DMSO and shMfn1 TMZ cells, respectively, detected in three replicates per condition (Supplementary Dataset **S1**)  Supplementary Dataset S1
Genes (13): AKR1A1, AKR1B1, CALU, CRIP2, EIF3L, EIF4H, LAMB2, MAP4, OLA1, PCNP, SPTBN1, TYRP1, VIM

Column: 41598_2024_51427_MOESM2_ESM.xlsx-12_shMfn1_DMSO_Jensen_Enrichr-Unnamed_304
Caption: DMSO and shMfn1 TMZ cells, respectively, detected in three replicates per condition (Supplementary Dataset **S1**)  Supplementary Dataset S1
Genes (13): AKR1B1, ARSB, CACYBP, CST6, CTSA, GLOD4, GRB2, HINT1, LMNA, MARCKSL1, SRSF1, SUGT1, TXNL1

Column: 41598_2024_51427_MOESM2_ESM.xlsx-12_shMfn1_DMSO_Jensen_Enrichr-Unnamed_305
Caption: DMSO and shMfn1 TMZ cells, respectively, detected in three replicates per condition (Supplementary Dataset **S1**)  Supplementary Dataset S1
Genes (13): ACTR1B, CALM3, CCT8, CST3, DNAJA2, EIF3A, HINT1, RENBP, RPL35A, RRM1, SLC3A2, SPTBN1, VAT1

Column: 41598_2024_51427_MOESM2_ESM.xlsx-12_shMfn1_DMSO_Jensen_Enrichr-Unnamed_306
Caption: DMSO and shMfn1 TMZ cells, respectively, detected in three replicates per condition (Supplementary Dataset **S1**)  Supplementary Dataset S1
Genes (13): ACTR1B, CCT7, CTSA, EIF3B, GNG12, LAMB1, P4HB, PCNP, RPS20, RRM2, SDF4, SRM, STRAP

Column: 41598_2024_51427_MOESM2_ESM.xlsx-12_shMfn1_DMSO_Jensen_Enrichr-Unnamed_307
Caption: DMSO and shMfn1 TMZ cells, respectively, detected in three replicates per condition (Supplementary Dataset **S1**)  Supplementary Dataset S1
Genes (12): ALDOC, CORO7, GPC6, HNRNPAB, HSPD1, LAMB2, LMNA, PAICS, PHGDH, SDF4, SUGT1, VAT1

Column: 41598_2024_51427_MOESM2_ESM.xlsx-12_shMfn1_DMSO_Jensen_Enrichr-Unnamed_308
Caption: DMSO and shMfn1 TMZ cells, respectively, detected in three replicates per condition (Supplementary Dataset **S1**)  Supplementary Dataset S1
Genes (12): ANP32B, CCT8, CDC42, DCPS, EIF3A, GNG12, MANF, PABPC1, PHGDH, QSOX1, SOD1, TXNL1

Column: 41598_2024_51427_MOESM2_ESM.xlsx-12_shMfn1_DMSO_Jensen_Enrichr-Unnamed_309
Caption: DMSO and shMfn1 TMZ cells, respectively, detected in three replicates per condition (Supplementary Dataset **S1**)  Supplementary Dataset S1
Genes (12): ALDOA, CCT5, CCT7, ECM1, EIF3B, EIF3L, GANAB, PAICS, PDAP1, QSOX1, RAC1, RPS26

Column: 41598_2024_51427_MOESM2_ESM.xlsx-12_shMfn1_DMSO_Jensen_Enrichr-Unnamed_310
Caption: DMSO and shMfn1 TMZ cells, respectively, detected in three replicates per condition (Supplementary Dataset **S1**)  Supplementary Dataset S1
Genes (11): CAND1, CCT4, CCT6A, CLIC4, EIF3H, GPC6, LAMB1, MANF, MFGE8, RAC1, SPTAN1

Column: 41598_2024_51427_MOESM2_ESM.xlsx-12_shMfn1_DMSO_Jensen_Enrichr-Unnamed_311
Caption: DMSO and shMfn1 TMZ cells, respectively, detected in three replicates per condition (Supplementary Dataset **S1**)  Supplementary Dataset S1
Genes (11): CBR3, CTSD, DCPS, EIF3E, MAPRE1, PTPRS, PUF60, RPS25, RPS26, SPTAN1, TPD52L2

Column: 41598_2024_51427_MOESM2_ESM.xlsx-12_shMfn1_DMSO_Jensen_Enrichr-Unnamed_312
Caption: DMSO and shMfn1 TMZ cells, respectively, detected in three replicates per condition (Supplementary Dataset **S1**)  Supplementary Dataset S1
Genes (11): CCT5, CCT6A, CD44, CLIC1, CTSD, DYNC1H1, GDI2, P4HB, RBBP4, RPS28, SOD1

Column: 41598_2024_51427_MOESM2_ESM.xlsx-12_shMfn1_DMSO_Jensen_Enrichr-Unnamed_313
Caption: DMSO and shMfn1 TMZ cells, respectively, detected in three replicates per condition (Supplementary Dataset **S1**)  Supplementary Dataset S1
Genes (11): CCT4, CLIC1, CTSB, CTSZ, EIF3F, GALNS, H4C1, MAT2A, NPM1, RAB7A, RPS25

Column: 41598_2024_51427_MOESM2_ESM.xlsx-12_shMfn1_DMSO_Jensen_Enrichr-Unnamed_314
Caption: DMSO and shMfn1 TMZ cells, respectively, detected in three replicates per condition (Supplementary Dataset **S1**)  Supplementary Dataset S1
Genes (11): CAP1, CBR3, CTSB, EIF4H, MARCKS, OLA1, RPS28, SORT1, STX12, SUGT1, TF

Column: 41598_2024_51427_MOESM2_ESM.xlsx-12_shMfn1_DMSO_Jensen_Enrichr-Unnamed_315
Caption: DMSO and shMfn1 TMZ cells, respectively, detected in three replicates per condition (Supplementary Dataset **S1**)  Supplementary Dataset S1
Genes (11): AKR1B1, CAP1, CCT3, DYNC1H1, EIF3C, GRB2, H4C1, MAPK1, PCNA, PTGES3, XPNPEP1

Column: 41598_2024_51427_MOESM2_ESM.xlsx-12_shMfn1_DMSO_Jensen_Enrichr-Unnamed_316
Caption: DMSO and shMfn1 TMZ cells, respectively, detected in three replicates per condition (Supplementary Dataset **S1**)  Supplementary Dataset S1
Genes (11): AHCY, BPNT1, CALM3, CBR1, CCT3, EIF3A, HINT1, HNRNPA2B1, NPM1, PSAT1, TF

Column: 41598_2024_51427_MOESM2_ESM.xlsx-12_shMfn1_DMSO_Jensen_Enrichr-Unnamed_317
Caption: DMSO and shMfn1 TMZ cells, respectively, detected in three replicates per condition (Supplementary Dataset **S1**)  Supplementary Dataset S1
Genes (11): ACTR1B, BUB3, CALU, CBR1, CCT2, CRIP2, HDGF, IMPDH2, RAN, RPS20, SORT1

Column: 41598_2024_51427_MOESM2_ESM.xlsx-12_shMfn1_DMSO_Jensen_Enrichr-Unnamed_318
Caption: DMSO and shMfn1 TMZ cells, respectively, detected in three replicates per condition (Supplementary Dataset **S1**)  Supplementary Dataset S1
Genes (11): ANP32B, CCT2, CD81, CST6, DBNL, EIF3B, GLOD4, GRB2, MARCKSL1, PTGES3, SDF4

Column: 41598_2024_51427_MOESM2_ESM.xlsx-12_shMfn1_DMSO_Jensen_Enrichr-Unnamed_319
Caption: DMSO and shMfn1 TMZ cells, respectively, detected in three replicates per condition (Supplementary Dataset **S1**)  Supplementary Dataset S1
Genes (10): CALM3, CST3, DBNL, DNAJA2, DUT, ECM1, GAA, HNRNPA2B1, PEBP1, PHGDH

Column: 41598_2024_51427_MOESM2_ESM.xlsx-12_shMfn1_DMSO_Jensen_Enrichr-Unnamed_320
Caption: DMSO and shMfn1 TMZ cells, respectively, detected in three replicates per condition (Supplementary Dataset **S1**)  Supplementary Dataset S1
Genes (11): CLIC4, EIF3E, EIF3H, GAA, HDGF, LAMB2, NARS1, PCNP, QSOX1, RHOG, RPS20

Column: 41598_2024_51427_MOESM2_ESM.xlsx-12_shMfn1_DMSO_Jensen_Enrichr-Unnamed_321
Caption: DMSO and shMfn1 TMZ cells, respectively, detected in three replicates per condition (Supplementary Dataset **S1**)  Supplementary Dataset S1
Genes (11): AKR1A1, ANP32B, CD81, EFTUD2, EIF3E, LMNA, P4HB, PTPRS, RAC1, RHOG, SGTA

Column: 41598_2024_51427_MOESM2_ESM.xlsx-12_shMfn1_DMSO_Jensen_Enrichr-Unnamed_322
Caption: DMSO and shMfn1 TMZ cells, respectively, detected in three replicates per condition (Supplementary Dataset **S1**)  Supplementary Dataset S1
Genes (11): AKR1A1, ATXN10, CACYBP, CCT8, GDI2, KHSRP, LAMB1, NRP2, P4HB, PEBP1, SPTAN1

Column: 41598_2024_51427_MOESM2_ESM.xlsx-12_shMfn1_DMSO_Jensen_Enrichr-Unnamed_323
Caption: DMSO and shMfn1 TMZ cells, respectively, detected in three replicates per condition (Supplementary Dataset **S1**)  Supplementary Dataset S1
Genes (11): ATXN10, CACYBP, CCT7, CTSD, CTSZ, ECM1, HNRNPAB, KIF5B, NARS1, RENBP, SUGT1

Column: 41598_2024_51427_MOESM2_ESM.xlsx-12_shMfn1_DMSO_Jensen_Enrichr-Unnamed_324
Caption: DMSO and shMfn1 TMZ cells, respectively, detected in three replicates per condition (Supplementary Dataset **S1**)  Supplementary Dataset S1
Genes (11): ARHGDIA, CLIC1, CLIC4, EFTUD2, EIF3A, GPC6, NME1, OLA1, RENBP, SUGT1, TPD52L2

Column: 41598_2024_51427_MOESM2_ESM.xlsx-12_shMfn1_DMSO_Jensen_Enrichr-Unnamed_325
Caption: DMSO and shMfn1 TMZ cells, respectively, detected in three replicates per condition (Supplementary Dataset **S1**)  Supplementary Dataset S1
Genes (11): AKR1B1, ALDOC, CTSB, DCPS, EIF3A, FAM3C, KHSRP, NME1, PTPRS, SOD1, TPT1

Column: 41598_2024_51427_MOESM2_ESM.xlsx-12_shMfn1_DMSO_Jensen_Enrichr-Unnamed_326
Caption: DMSO and shMfn1 TMZ cells, respectively, detected in three replicates per condition (Supplementary Dataset **S1**)  Supplementary Dataset S1
Genes (11): ALDOC, CAP1, CCT5, EIF3B, GDI2, HINT1, KIF5B, MARCKS, PABPC1, SH3GL1, TPT1

Column: 41598_2024_51427_MOESM2_ESM.xlsx-12_shMfn1_DMSO_Jensen_Enrichr-Unnamed_327
Caption: DMSO and shMfn1 TMZ cells, respectively, detected in three replicates per condition (Supplementary Dataset **S1**)  Supplementary Dataset S1
Genes (10): ACTR1B, ALDOA, ARHGDIA, CCT3, CCT4, CTSZ, EIF3B, EIF3L, PABPC1, PDIA3

Column: 41598_2024_51427_MOESM2_ESM.xlsx-12_shMfn1_DMSO_Jensen_Enrichr-Unnamed_328
Caption: DMSO and shMfn1 TMZ cells, respectively, detected in three replicates per condition (Supplementary Dataset **S1**)  Supplementary Dataset S1
Genes (9): ADAM10, ALDOA, CBR1, CBR3, FAM3C, GLOD4, MFGE8, OLA1, SDF4

Column: 41598_2024_51427_MOESM2_ESM.xlsx-12_shMfn1_DMSO_Jensen_Enrichr-Unnamed_329
Caption: DMSO and shMfn1 TMZ cells, respectively, detected in three replicates per condition (Supplementary Dataset **S1**)  Supplementary Dataset S1
Genes (9): AKR1B1, CCT2, CD44, DNAJA2, DYNC1H1, MFGE8, PCOLCE, PHGDH, SH3GL1

Column: 41598_2024_51427_MOESM2_ESM.xlsx-12_shMfn1_DMSO_Jensen_Enrichr-Unnamed_330
Caption: DMSO and shMfn1 TMZ cells, respectively, detected in three replicates per condition (Supplementary Dataset **S1**)  Supplementary Dataset S1
Genes (9): CD44, DBNL, HINT1, NPM1, P4HB, PDIA3, QSOX1, RAB7A, TRNT1

Column: 41598_2024_51427_MOESM2_ESM.xlsx-12_shMfn1_DMSO_Jensen_Enrichr-Unnamed_331
Caption: DMSO and shMfn1 TMZ cells, respectively, detected in three replicates per condition (Supplementary Dataset **S1**)  Supplementary Dataset S1
Genes (9): ACTR1B, ADAM10, GAA, NAPA, PDIA6, RAB7A, RAC1, SORT1, VIM

Column: 41598_2024_51427_MOESM2_ESM.xlsx-12_shMfn1_DMSO_Jensen_Enrichr-Unnamed_332
Caption: DMSO and shMfn1 TMZ cells, respectively, detected in three replicates per condition (Supplementary Dataset **S1**)  Supplementary Dataset S1
Genes (9): NAPA, PCOLCE, PDIA4, PTGES3, RHOG, SDF4, SPTAN1, STX12, SUGT1

Column: 41598_2024_51427_MOESM2_ESM.xlsx-12_shMfn1_DMSO_Jensen_Enrichr-Unnamed_333
Caption: DMSO and shMfn1 TMZ cells, respectively, detected in three replicates per condition (Supplementary Dataset **S1**)  Supplementary Dataset S1
Genes (9): AKR1A1, CTSD, EIF3A, HNRNPA2B1, PCNA, PHGDH, PROCR, STX12, TRNT1

Column: 41598_2024_51427_MOESM2_ESM.xlsx-12_shMfn1_DMSO_Jensen_Enrichr-Unnamed_334
Caption: DMSO and shMfn1 TMZ cells, respectively, detected in three replicates per condition (Supplementary Dataset **S1**)  Supplementary Dataset S1
Genes (9): AHCY, CACYBP, CLIC1, EIF3B, HDGF, PCNA, PDIA6, PPIB, QSOX1

Column: 41598_2024_51427_MOESM2_ESM.xlsx-12_shMfn1_DMSO_Jensen_Enrichr-Unnamed_335
Caption: DMSO and shMfn1 TMZ cells, respectively, detected in three replicates per condition (Supplementary Dataset **S1**)  Supplementary Dataset S1
Genes (8): AHCY, CD81, CST6, CTSB, PDIA4, PPID, RAC1, RENBP

Column: 41598_2024_51427_MOESM2_ESM.xlsx-12_shMfn1_DMSO_Jensen_Enrichr-Unnamed_336
Caption: DMSO and shMfn1 TMZ cells, respectively, detected in three replicates per condition (Supplementary Dataset **S1**)  Supplementary Dataset S1
Genes (8): ATP6V1A, CAP1, CST3, CST6, NME1, PEBP1, PROCR, SPTAN1

Column: 41598_2024_51427_MOESM2_ESM.xlsx-12_shMfn1_DMSO_Jensen_Enrichr-Unnamed_337
Caption: DMSO and shMfn1 TMZ cells, respectively, detected in three replicates per condition (Supplementary Dataset **S1**)  Supplementary Dataset S1
Genes (8): ALDOC, CCT3, CST3, CTSD, IDI1, MGAT5, NARS1, PPIB

Column: 41598_2024_51427_MOESM2_ESM.xlsx-12_shMfn1_DMSO_Jensen_Enrichr-Unnamed_338
Caption: DMSO and shMfn1 TMZ cells, respectively, detected in three replicates per condition (Supplementary Dataset **S1**)  Supplementary Dataset S1
Genes (8): CBR1, CLIC1, COPB2, EFTUD2, GPC1, MGAT5, PABPC1, PPID

Column: 41598_2024_51427_MOESM2_ESM.xlsx-12_shMfn1_DMSO_Jensen_Enrichr-Unnamed_339
Caption: DMSO and shMfn1 TMZ cells, respectively, detected in three replicates per condition (Supplementary Dataset **S1**)  Supplementary Dataset S1
Genes (8): ALDOA, ATP6V1A, CCT2, CCT8, CTSB, GPC1, KHSRP, VCP

Column: 41598_2024_51427_MOESM2_ESM.xlsx-12_shMfn1_DMSO_Jensen_Enrichr-Unnamed_340
Caption: DMSO and shMfn1 TMZ cells, respectively, detected in three replicates per condition (Supplementary Dataset **S1**)  Supplementary Dataset S1
Genes (8): CAP1, CCT7, CCT8, DBNL, DDX5, IDI1, KIF5B, MFGE8

Column: 41598_2024_51427_MOESM2_ESM.xlsx-12_shMfn1_DMSO_Jensen_Enrichr-Unnamed_341
Caption: DMSO and shMfn1 TMZ cells, respectively, detected in three replicates per condition (Supplementary Dataset **S1**)  Supplementary Dataset S1
Genes (8): ARHGDIA, CCT3, CCT5, CCT7, CD44, COPA, COPB2, GAA

Column: 41598_2024_51427_MOESM2_ESM.xlsx-12_shMfn1_DMSO_Jensen_Enrichr-Unnamed_342
Caption: DMSO and shMfn1 TMZ cells, respectively, detected in three replicates per condition (Supplementary Dataset **S1**)  Supplementary Dataset S1
Genes (8): CBR1, CCT4, CCT5, FAM3C, RAB7A, RHOG, TSG101, VCP

Column: 41598_2024_51427_MOESM2_ESM.xlsx-12_shMfn1_DMSO_Jensen_Enrichr-Unnamed_343
Caption: DMSO and shMfn1 TMZ cells, respectively, detected in three replicates per condition (Supplementary Dataset **S1**)  Supplementary Dataset S1
Genes (8): AKR1A1, CCT2, CCT4, DDX5, DYNC1H1, NAPA, PSMD14, SH3GL1

Column: 41598_2024_51427_MOESM2_ESM.xlsx-12_shMfn1_DMSO_Jensen_Enrichr-Unnamed_344
Caption: DMSO and shMfn1 TMZ cells, respectively, detected in three replicates per condition (Supplementary Dataset **S1**)  Supplementary Dataset S1
Genes (8): CACYBP, COPA, DBNL, DYNC1H1, PDIA3, PSMD13, PTGES3, STX12

Column: 41598_2024_51427_MOESM2_ESM.xlsx-12_shMfn1_DMSO_Jensen_Enrichr-Unnamed_345
Caption: DMSO and shMfn1 TMZ cells, respectively, detected in three replicates per condition (Supplementary Dataset **S1**)  Supplementary Dataset S1
Genes (8): APLP2, GAA, NOP2, PCNA, PTGES3, RAB11B, RENBP, TSG101

Column: 41598_2024_51427_MOESM2_ESM.xlsx-12_shMfn1_DMSO_Jensen_Enrichr-Unnamed_346
Caption: DMSO and shMfn1 TMZ cells, respectively, detected in three replicates per condition (Supplementary Dataset **S1**)  Supplementary Dataset S1
Genes (8): ADAM10, AHCY, FBLN1, KRT17, NME1, PSMD14, RAB11B, RHOG

Column: 41598_2024_51427_MOESM2_ESM.xlsx-12_shMfn1_DMSO_Jensen_Enrichr-Unnamed_347
Caption: DMSO and shMfn1 TMZ cells, respectively, detected in three replicates per condition (Supplementary Dataset **S1**)  Supplementary Dataset S1
Genes (8): AKR1A1, ALDOC, CAPZA1, CST6, KRT17, NDRG1, PCOLCE, PSMD13

Column: 41598_2024_51427_MOESM2_ESM.xlsx-12_shMfn1_DMSO_Jensen_Enrichr-Unnamed_348
Caption: DMSO and shMfn1 TMZ cells, respectively, detected in three replicates per condition (Supplementary Dataset **S1**)  Supplementary Dataset S1
Genes (8): CACYBP, CAPZA1, CST3, FBLN5, HNRNPA2B1, NOP2, PABPC1, TRNT1

Column: 41598_2024_51427_MOESM2_ESM.xlsx-12_shMfn1_DMSO_Jensen_Enrichr-Unnamed_349
Caption: DMSO and shMfn1 TMZ cells, respectively, detected in three replicates per condition (Supplementary Dataset **S1**)  Supplementary Dataset S1
Genes (8): ALDOA, CAPZA2, FBLN1, HNRNPA2B1, MGAT5, PDIA6, RENBP, SDCBP

Column: 41598_2024_51427_MOESM2_ESM.xlsx-12_shMfn1_DMSO_Jensen_Enrichr-Unnamed_350
Caption: DMSO and shMfn1 TMZ cells, respectively, detected in three replicates per condition (Supplementary Dataset **S1**)  Supplementary Dataset S1
Genes (8): CAPZA2, CD81, DPP7, GPC1, MFGE8, NDRG1, NME1, PDIA4

Column: 41598_2024_51427_MOESM2_ESM.xlsx-12_shMfn1_DMSO_Jensen_Enrichr-Unnamed_351
Caption: DMSO and shMfn1 TMZ cells, respectively, detected in three replicates per condition (Supplementary Dataset **S1**)  Supplementary Dataset S1
Genes (8): ALDOC, CCT8, CD81, CRELD2, FBLN5, MAN2A1, PEBP1, PROCR

Column: 41598_2024_51427_MOESM2_ESM.xlsx-12_shMfn1_DMSO_Jensen_Enrichr-Unnamed_352
Caption: DMSO and shMfn1 TMZ cells, respectively, detected in three replicates per condition (Supplementary Dataset **S1**)  Supplementary Dataset S1
Genes (8): CCT7, CD44, NARS1, PABPC1, PEBP1, PPIB, SDCBP, UAP1L1

Column: 41598_2024_51427_MOESM2_ESM.xlsx-12_shMfn1_DMSO_Jensen_Enrichr-Unnamed_353
Caption: DMSO and shMfn1 TMZ cells, respectively, detected in three replicates per condition (Supplementary Dataset **S1**)  Supplementary Dataset S1
Genes (8): ALDOA, ARHGDIA, CCT5, DPP7, FDPS, NARS1, PPID, RAB7A

Column: 41598_2024_51427_MOESM2_ESM.xlsx-12_shMfn1_DMSO_Jensen_Enrichr-Unnamed_354
Caption: DMSO and shMfn1 TMZ cells, respectively, detected in three replicates per condition (Supplementary Dataset **S1**)  Supplementary Dataset S1
Genes (8): ARHGDIA, ATP6V1A, CCT4, COTL1, MAN2A1, MFGE8, NAPA, UBE2I

Column: 41598_2024_51427_MOESM2_ESM.xlsx-12_shMfn1_DMSO_Jensen_Enrichr-Unnamed_355
Caption: DMSO and shMfn1 TMZ cells, respectively, detected in three replicates per condition (Supplementary Dataset **S1**)  Supplementary Dataset S1
Genes (8): COTL1, CRELD2, DYNC1H1, HSPA5, IDI1, SIRPA, STX12, UAP1L1

Column: 41598_2024_51427_MOESM2_ESM.xlsx-12_shMfn1_DMSO_Jensen_Enrichr-Unnamed_356
Caption: DMSO and shMfn1 TMZ cells, respectively, detected in three replicates per condition (Supplementary Dataset **S1**)  Supplementary Dataset S1
Genes (8): CBX3, CD44, COPB2, FAM3C, FDPS, PCNA, SIRPA, SORT1

Column: 41598_2024_51427_MOESM2_ESM.xlsx-12_shMfn1_DMSO_Jensen_Enrichr-Unnamed_357
Caption: DMSO and shMfn1 TMZ cells, respectively, detected in three replicates per condition (Supplementary Dataset **S1**)  Supplementary Dataset S1
Genes (8): AHCY, FAM3C, HSPA4, PDIA3, PTGES3, RAB7A, UBE2I, VCP

Column: 41598_2024_51427_MOESM2_ESM.xlsx-12_shMfn1_DMSO_Jensen_Enrichr-Unnamed_358
Caption: DMSO and shMfn1 TMZ cells, respectively, detected in three replicates per condition (Supplementary Dataset **S1**)  Supplementary Dataset S1
Genes (8): APLP2, CST6, DDX5, HSPA5, NAPA, NONO, PDIA3, RAB11B

Column: 41598_2024_51427_MOESM2_ESM.xlsx-12_shMfn1_DMSO_Jensen_Enrichr-Unnamed_359
Caption: DMSO and shMfn1 TMZ cells, respectively, detected in three replicates per condition (Supplementary Dataset **S1**)  Supplementary Dataset S1
Genes (8): ADAM10, APLP2, CBX1, CBX3, COPA, CST3, KRT17, STX12

Column: 41598_2024_51427_MOESM2_ESM.xlsx-12_shMfn1_DMSO_Jensen_Enrichr-Unnamed_360
Caption: DMSO and shMfn1 TMZ cells, respectively, detected in three replicates per condition (Supplementary Dataset **S1**)  Supplementary Dataset S1
Genes (8): ADAM10, CAPZA1, EPDR1, HSPA4, MGAT5, MSN, PCNA, TSG101

Column: 41598_2024_51427_MOESM2_ESM.xlsx-12_shMfn1_DMSO_Jensen_Enrichr-Unnamed_361
Caption: DMSO and shMfn1 TMZ cells, respectively, detected in three replicates per condition (Supplementary Dataset **S1**)  Supplementary Dataset S1
Genes (8): AHCY, EPDR1, GGH, GPC1, HNRNPA2B1, NONO, PCOLCE, PSMD14

Column: 41598_2024_51427_MOESM2_ESM.xlsx-12_shMfn1_DMSO_Jensen_Enrichr-Unnamed_362
Caption: DMSO and shMfn1 TMZ cells, respectively, detected in three replicates per condition (Supplementary Dataset **S1**)  Supplementary Dataset S1
Genes (8): CAPZA2, CBX1, CST6, KRT76, LMNA, PCOLCE, PSMD13, TBCA

Column: 41598_2024_51427_MOESM2_ESM.xlsx-12_shMfn1_DMSO_Jensen_Enrichr-Unnamed_363
Caption: DMSO and shMfn1 TMZ cells, respectively, detected in three replicates per condition (Supplementary Dataset **S1**)  Supplementary Dataset S1
Genes (8): CCT8, CD81, CST3, EIF2S1, KRT76, MSN, NOP2, PDIA6

Column: 41598_2024_51427_MOESM2_ESM.xlsx-12_shMfn1_DMSO_Jensen_Enrichr-Unnamed_364
Caption: DMSO and shMfn1 TMZ cells, respectively, detected in three replicates per condition (Supplementary Dataset **S1**)  Supplementary Dataset S1
Genes (8): CCT7, EEF1A1, FBLN1, GGH, IGF2R, MGAT5, PDIA6, PEBP1

Column: 41598_2024_51427_MOESM2_ESM.xlsx-12_shMfn1_DMSO_Jensen_Enrichr-Unnamed_365
Caption: DMSO and shMfn1 TMZ cells, respectively, detected in three replicates per condition (Supplementary Dataset **S1**)  Supplementary Dataset S1
Genes (8): EEF1A1, GPC1, GPC6, NARS1, NDRG1, PROCR, QDPR, TBCA

Column: 41598_2024_51427_MOESM2_ESM.xlsx-12_shMfn1_DMSO_Jensen_Enrichr-Unnamed_366
Caption: DMSO and shMfn1 TMZ cells, respectively, detected in three replicates per condition (Supplementary Dataset **S1**)  Supplementary Dataset S1
Genes (8): CCT5, CHMP4B, EIF2S1, FBLN5, KIF5B, LMNA, NASP, PROCR

Column: 41598_2024_51427_MOESM2_ESM.xlsx-12_shMfn1_DMSO_Jensen_Enrichr-Unnamed_367
Caption: DMSO and shMfn1 TMZ cells, respectively, detected in three replicates per condition (Supplementary Dataset **S1**)  Supplementary Dataset S1
Genes (8): ARHGDIA, CAPRIN1, CCT4, CCT8, CHMP4B, IGF2R, PPIB, SDCBP

Column: 41598_2024_51427_MOESM2_ESM.xlsx-12_shMfn1_DMSO_Jensen_Enrichr-Unnamed_368
Caption: DMSO and shMfn1 TMZ cells, respectively, detected in three replicates per condition (Supplementary Dataset **S1**)  Supplementary Dataset S1
Genes (8): CBR3, CCT7, COTL1, DPP7, GNAS, PPIA, PPIB, QDPR

Column: 41598_2024_51427_MOESM2_ESM.xlsx-12_shMfn1_DMSO_Jensen_Enrichr-Unnamed_369
Caption: DMSO and shMfn1 TMZ cells, respectively, detected in three replicates per condition (Supplementary Dataset **S1**)  Supplementary Dataset S1
Genes (8): CYCS, DYNC1H1, GPC6, MAN2A1, NASP, PPIA, SIRPA, VCL

Column: 41598_2024_51427_MOESM2_ESM.xlsx-12_shMfn1_DMSO_Jensen_Enrichr-Unnamed_370
Caption: DMSO and shMfn1 TMZ cells, respectively, detected in three replicates per condition (Supplementary Dataset **S1**)  Supplementary Dataset S1
Genes (8): CAPRIN1, CCT5, FAM3C, MAN2B1, PPIC, PTGES3, UAP1L1, VCL

Column: 41598_2024_51427_MOESM2_ESM.xlsx-12_shMfn1_DMSO_Jensen_Enrichr-Unnamed_371
Caption: DMSO and shMfn1 TMZ cells, respectively, detected in three replicates per condition (Supplementary Dataset **S1**)  Supplementary Dataset S1
Genes (7): CCT4, FDPS, GNAS, PDIA3, PPIC, RAB11B, UBA1

Column: 41598_2024_51427_MOESM2_ESM.xlsx-12_shMfn1_DMSO_Jensen_Enrichr-Unnamed_372
Caption: DMSO and shMfn1 TMZ cells, respectively, detected in three replicates per condition (Supplementary Dataset **S1**)  Supplementary Dataset S1
Genes (7): APLP2, ATP6V1A, BLMH, CBR3, CYCS, KRT17, UBE2I

Column: 41598_2024_51427_MOESM2_ESM.xlsx-12_shMfn1_DMSO_Jensen_Enrichr-Unnamed_373
Caption: DMSO and shMfn1 TMZ cells, respectively, detected in three replicates per condition (Supplementary Dataset **S1**)  Supplementary Dataset S1
Genes (8): ADAM10, ATP6V1A, CAPZA1, DYNC1H1, HSPA5, MAN2B1, SAE1, VCP

Column: 41598_2024_51427_MOESM2_ESM.xlsx-12_shMfn1_DMSO_Jensen_Enrichr-Unnamed_374
Caption: DMSO and shMfn1 TMZ cells, respectively, detected in three replicates per condition (Supplementary Dataset **S1**)  Supplementary Dataset S1
Genes (8): CBX3, DDX5, EPDR1, HNRNPA2B1, PTGES3, UBA1, UBE2K, VCP

Column: 41598_2024_51427_MOESM2_ESM.xlsx-12_shMfn1_DMSO_Jensen_Enrichr-Unnamed_375
Caption: DMSO and shMfn1 TMZ cells, respectively, detected in three replicates per condition (Supplementary Dataset **S1**)  Supplementary Dataset S1
Genes (8): BLMH, CAPZA2, COPA, COPE, DDX5, HSPA4, PCOLCE, RAB11B

Column: 41598_2024_51427_MOESM2_ESM.xlsx-12_shMfn1_DMSO_Jensen_Enrichr-Unnamed_376
Caption: DMSO and shMfn1 TMZ cells, respectively, detected in three replicates per condition (Supplementary Dataset **S1**)  Supplementary Dataset S1
Genes (8): COPA, GALK1, HDGF, KRT17, KRT76, NONO, SAE1, TSG101

Column: 41598_2024_51427_MOESM2_ESM.xlsx-12_shMfn1_DMSO_Jensen_Enrichr-Unnamed_377
Caption: DMSO and shMfn1 TMZ cells, respectively, detected in three replicates per condition (Supplementary Dataset **S1**)  Supplementary Dataset S1
Genes (8): CAPZA1, CBX1, CD81, PDIA6, PSMD11, TSG101, UBE2K, YWHAE

Column: 41598_2024_51427_MOESM2_ESM.xlsx-12_shMfn1_DMSO_Jensen_Enrichr-Unnamed_378
Caption: DMSO and shMfn1 TMZ cells, respectively, detected in three replicates per condition (Supplementary Dataset **S1**)  Supplementary Dataset S1
Genes (8): COPE, HNRNPA2B1, LGALS3BP, MSN, PDIA4, PEBP1, PSMD11, PSMD14

Column: 41598_2024_51427_MOESM2_ESM.xlsx-12_shMfn1_DMSO_Jensen_Enrichr-Unnamed_379
Caption: DMSO and shMfn1 TMZ cells, respectively, detected in three replicates per condition (Supplementary Dataset **S1**)  Supplementary Dataset S1
Genes (8): CAPZA2, EEF1A1, GALK1, GGH, NARS1, PRKCSH, PSMD13, PSMD14

Column: 41598_2024_51427_MOESM2_ESM.xlsx-12_shMfn1_DMSO_Jensen_Enrichr-Unnamed_380
Caption: DMSO and shMfn1 TMZ cells, respectively, detected in three replicates per condition (Supplementary Dataset **S1**)  Supplementary Dataset S1
Genes (8): EFTUD2, FBLN1, HDGF, PROCR, PSMD13, TBCA, YWHAB, YWHAE

Column: 41598_2024_51427_MOESM2_ESM.xlsx-12_shMfn1_DMSO_Jensen_Enrichr-Unnamed_381
Caption: DMSO and shMfn1 TMZ cells, respectively, detected in three replicates per condition (Supplementary Dataset **S1**)  Supplementary Dataset S1
Genes (8): ARHGDIA, CD81, CHMP4B, EIF2S1, FBLN1, LAMC1, LGALS3BP, NID1

Column: 41598_2024_51427_MOESM2_ESM.xlsx-12_shMfn1_DMSO_Jensen_Enrichr-Unnamed_382
Caption: DMSO and shMfn1 TMZ cells, respectively, detected in three replicates per condition (Supplementary Dataset **S1**)  Supplementary Dataset S1
Genes (8): COTL1, IGF2R, NDRG1, NID1, PEBP1, PPIB, PRKCSH, YBX1

Column: 41598_2024_51427_MOESM2_ESM.xlsx-12_shMfn1_DMSO_Jensen_Enrichr-Unnamed_383
Caption: DMSO and shMfn1 TMZ cells, respectively, detected in three replicates per condition (Supplementary Dataset **S1**)  Supplementary Dataset S1
Genes (8): ENPP2, FBLN5, LMNB1, NARS1, NDRG1, PPIA, QDPR, YWHAB

Column: 41598_2024_51427_MOESM2_ESM.xlsx-12_shMfn1_DMSO_Jensen_Enrichr-Unnamed_384
Caption: DMSO and shMfn1 TMZ cells, respectively, detected in three replicates per condition (Supplementary Dataset **S1**)  Supplementary Dataset S1
Genes (8): EFTUD2, FBLN5, LAMC1, NASP, RBM3, SDCBP, SIRPA, VCL

Column: 41598_2024_51427_MOESM2_ESM.xlsx-12_shMfn1_DMSO_Jensen_Enrichr-Unnamed_385
Caption: DMSO and shMfn1 TMZ cells, respectively, detected in three replicates per condition (Supplementary Dataset **S1**)  Supplementary Dataset S1
Genes (8): ARHGDIA, CAPRIN1, DPP7, FAM3C, LASP1, PPIC, SDCBP, YBX1

Column: 41598_2024_51427_MOESM2_ESM.xlsx-12_shMfn1_DMSO_Jensen_Enrichr-Unnamed_386
Caption: DMSO and shMfn1 TMZ cells, respectively, detected in three replicates per condition (Supplementary Dataset **S1**)  Supplementary Dataset S1
Genes (7): CA6, COTL1, DPP7, GNAS, LMNB1, MAN2A1, PDIA3

Column: 41598_2024_51427_MOESM2_ESM.xlsx-12_shMfn1_DMSO_Jensen_Enrichr-Unnamed_387
Caption: DMSO and shMfn1 TMZ cells, respectively, detected in three replicates per condition (Supplementary Dataset **S1**)  Supplementary Dataset S1
Genes (8): APLP2, ATP6V1A, CYCS, ENPP2, HSPA8, MAN2A1, RBM3, YWHAG

Column: 41598_2024_51427_MOESM2_ESM.xlsx-12_shMfn1_DMSO_Jensen_Enrichr-Unnamed_388
Caption: DMSO and shMfn1 TMZ cells, respectively, detected in three replicates per condition (Supplementary Dataset **S1**)  Supplementary Dataset S1
Genes (8): ADAM10, COPB2, HSPA5, HSPA8, LASP1, MAN2B1, SIRPA, YWHAH
